Gene lists read by software from the paper's tables and supplementary files (Rummagene). Names were converted to human gene symbols, whatever the organism studied; row order is not kept.

Genes (5): IGF2, MDM2, GPC5, CDKN2A, TP53
Column: v1.xml-Table_1-Gene

Paper: PMC3922709
